Paper: PMC10274920
Source: Rummagene, which extracts columns of genes from supplementary tables. Genes are given as human symbols even where the study used another organism, and not in the table's order.

Column: media-1.pdf-3-DPY19L2P2
Caption: in the B-HM dataset, and 1,118 HERVs and 1,520 LINEs in the B-AG dataset (**Supplementary Table 1**)  Supplementary Figure 1: Unique and differentially expressed HERV loci in the B-HM dataset. A. Upset plot of the number of unique and shared HERVs upregulated in each B cell type (p < 0.001, log2fold change > 1.5). B. Upset plot of the number of unique and shared HERVs downregulated in each B cell type (p < 0.001, log2fold change > 1.5). C. Volcano plot of differentially expressed HERVs in all cell types versus DZ, D. all versus LZ, E. all versus MB, and F. all versus NB.Supplementary Figure 2: Unique and differentially expressed HERV loci in the B-AG dataset. A. Upset plot of the number of unique and shared HERVs upregulated in each B cell type (p < 0.001, log2fold change > 1.5). B. Upset plot of the number of unique and shared HERVs downregulated in each B cell type (p < 0.001, log2fold change > 1.5). C. Volcano plot of differentially expressed HERVs in all cell types versus DZ, D. all versus LZ, E. all versus MB, and F. all versus NB.Supplementary Figure 3: Plasmablasts and bone marrow plasma cells express distinct HERV profiles compared to GC B cells in the B-AG dataset. A. Volcano plot of differentially expressed HERVs in all cell types versus BMPC, B. all versus PB. C. Heatmap of the top 75 upregulated genes and HERVs in PB (p < 0.001, log2fold change > 1.5), and D. BMPC.Supplementary Figure 4: Key features differentiating B-AG B cell subsets based on feature selection with DESeq2 LRT, Boruta, and Lasso. A. UpsetR plot displaying the number of features selected by DESeq2 lowest likelihood ratio (LTR), the random forest classification with the Boruta algorithm, and the randomized least absolute shrinkage and selection operator (LASSO) regression, with 11 features being selected by all three methods. B. Rpart decision tree, displaying that HERVP71A_8q24.13 differentiates plasma cells (PB and BMPC) from the rest of the B cells. HERVL_2p12a differentiates DZ from the remaining cell types, while HUERSP2_6p22.3 differentiates LZ from MB and NB. C. Normalized counts plotted for the 11 HERV features differentiating the B cell subtypes: ERVLB4_14q23.3, HERVL_2p12a, HERVP71A_8q24.13, MER61_19p12c, HARLEQUIN_19p12b, HERVFRD_2p12a, PABLB_7q11.21, HERVL_1q23.3a, HERVP71A_15q24.2, HUERSP2_6p22.3, ERVLE_6p25.1b.Supplementary Figure 5: Total % of reads assigned to TEs and HERVs by lymphoma type and sub-type. A. Mean of the percentage (%) of reads assigned to TEs in BL, DLBCL, and FL, and B. their respective subtypes. C. Mean of the percentage (%) of reads assigned to HERVs in BL, DLBCL, and FL, and D. their respective subtypes.Supplementary Figure 6: HERV upregulation and downregulation in lymphoma subtypes. A. Upset plot of the number of unique and shared HERVs upregulated in each cancer sub-type, including ABC, GCB, and unclassified DLBCL, sporadic and endemic BL by EBV status, and follicular lymphoma. B. Upset plot of the number of unique and shared HERV [...]
Genes (34): ABR, ARHGEF39, BACH2, C21orf58, CDK19, CRACD, CRYBG1, DNASE1, DTX1, FAM241A, FANCD2, GCSAM, HAUS8, HES6, IL4R, IRF8, JPT1, KNSTRN, MFHAS1, NCAPD2, POLH, RCCD1, REXO5, RNF19B, RRM2B, RUBCNL, SGO1, SGPP1, SLC6A6, SLC9A7, SLX4, SSBP2, TACC3, TRIM59

Column: media-1.pdf-3-RFTN1
Genes (36): ANKRD33B, BCL6, BCL7A, BICDL1, CD72, CLEC17A, CR2, DCK, EBF1, GCNT1, GCNT2, GPR18, HIVEP3, HLA-DMB, HTR3A, IRAG2, IRF8, LCK, LMO2, LYSMD2, MARCKSL1, MCOLN2, MS4A1, MYO1E, PANK1, PAX5, PIK3AP1, PTK2, SORL1, SYPL1, SYT11, TMED8, TMOD2, VNN2, WEE1, ZC3H12D

Column: media-1.pdf-3-WDR45
Genes (27): ATF6, BET1L, BTG2, C1GALT1C1, CD79A, CNKSR1, DENND6B, DQX1, FICD, GMPPA, MBNL2, MCEE, MLKL, MZB1, NOL3, PLPP5, PPP1R3B, QPCTL, RUSF1, SELENOM, SELENOS, SIL1, SPAG4, SSR4, STARD5, TMEM39A, TNFRSF17

Column: media-1.pdf-3-ABCB9
Genes (29): AMPD1, ANKRD28, BMP6, BTD, CCPG1, CRELD2, CTSF, DENND2C, EPHA10, FBXW7, FICD, FXN, HDLBP, ISCU, ITGA8, KCNH2, LMNA, MDK, MEI1, MINAR1, MOXD1, OS9, PPFIA3, REPS2, RNF207, SCNN1B, SEL1L, TBCEL, TLCD4

Column: media-1.pdf-3-SMAD3
Genes (31): ABCB1, ABCB4, BANK1, CD47, CLEC17A, CR2, DTX3L, EML4, FCMR, FMNL3, GAPT, GPR174, KCNG1, L3MBTL3, LPGAT1, MGAT5, MYO7B, PARP15, PARP9, PDE7B, PLEKHA1, PPFIBP1, S1PR1, SESN3, SH3BP2, STEAP1B, TRAF3IP3, TRAF5, TRIM22, UST, VAV3

Column: media-1.pdf-3-31k
Genes (34): BANK1, CCDC141, CCR1, CD1C, CD96, CDCA7, CDK5R1, CENPK, CSF1, DEK, EPHA4, FAM111B, FCMR, GINS2, ITGAM, ITGAX, MCOLN2, MS4A1, NCR3, NLRC5, PIK3R6, PTGDR, SIGLEC6, SPIB, SYNPO, TESPA1, TMEM273, TRIM22, TTC39C, UST, WDHD1, WDR76, ZBED2, ZBTB32

Column: media-1.pdf-4-RAD21
Genes (35): AICDA, APBB2, BCL6, BRI3BP, CENPI, CENPK, CFAP251, CIT, CKAP5, CNTROB, DEK, HMGB2, HMGN2, KANK2, KDM1B, KIF22, MCUB, MTA3, NCAPG2, NDC1, PEX5, RACGAP1, RASAL1, RBBP7, RFTN1, RMI2, SACK1D, SLC35E3, SUGCT, TCL1A, TERF2, TIMELESS, TMPO, WEE1, ZNF831

Column: media-1.pdf-4-PUS10
Genes (32): AFF2, ALOX5AP, ARHGAP17, BRI3BP, CD80, CENPK, FAM81A, GALNT14, HLA-DOA, IL4R, LAT2, LDAF1, LHFPL2, LTA, MAML3, MED12L, MYBL1, P2RY12, PAG1, PHF6, PHLPP1, RAPGEF5, RGS8, RMI2, SERPINA9, SGPP1, SH3RF1, SLC16A2, SPIB, SPRED2, STAT6, WDR76

Column: media-1.pdf-4-FNDC3A
Genes (26): ACADVL, ACP2, ADA2, APOL2, ARFGAP3, CFAP54, CRELD2, DENND2C, EIF2AK4, ERN1, FBXO16, FBXW7, GMPPB, HM13, MEI1, OGT, OSBPL3, PLD3, PPCDC, RWDD2A, SEL1L, SERP1, SLAMF7, ST6GAL1, TXNDC11, ZBP1

Column: media-1.pdf-4-CCR2
Genes (34): ACADVL, ASS1, BMI1, CALCOCO1, CDC14B, CYFIP1, EIF2AK4, GLDC, GRIK4, HOMER3, INPP4A, KIF13B, KIF19, LDLR, LTK, MB21D2, NOL3, P3H3, PDK1, PHLPP2, PLEKHN1, PLOD3, PLPP5, RAPGEF2, RIPOR3, RRAGD, SAR1B, SIL1, SLC17A9, SLC6A9, TOP6BL, TPM4, UQCC6, ZCCHC24

Column: media-1.pdf-4-MMP17
Genes (31): ARMH1, BTLA, C12orf42, C1orf162, CEPT1, CRTC3, DDX60L, DENND11, DOP1B, FAM117B, FCER2, FGR, HPSE, HVCN1, ITGA4, LAIR1, LBH, MACROD2, MS4A1, NIBAN3, PARP14, PCDH9, RASGRP2, RBMS1, SCN3A, SELL, SHISAL2A, SP110, SPRY1, TGFBR2, TMC8

Column: media-1.pdf-4-MYO1F
Genes (29): AHNAK2, ARAP2, BHLHE40, BICDL1, BRIP1, CCR7, CDC45, CENPI, CLNK, CNR2, DHFR, E2F8, EPHB6, FAM81A, FGR, FUT7, GAPT, GPR34, H1-1, MCM4, MCM6, NCOR2, PIK3R5, RMI2, SCML4, SELL, TNFRSF1B, TNR, XRCC2
